Source: Rummagene, which extracts columns of genes from supplementary tables. Genes are given as human symbols even where the study used another organism, and not in the table's order.

Genes (7): CGB5 ERVFRD-1 ERVH48-1 ERVW-1 GAPDH MFSD2A SLC1A5
Column: 41598_2025_22275_MOESM1_ESM.pdf-5-Unnamed_0; 41598_2025_22275_MOESM1_ESM.pdf-7-Unnamed_0

Paper: PMC12583768
